Paper: PMC12193315
Gene lists read by software from the paper's tables and supplementary files (Rummagene). Names were converted to human gene symbols, whatever the organism studied; row order is not kept.

Column: ijms-26-05536.nxml-Table_1-Protein_Name
Genes (9): CANX, HNRNPA2B1, HSP90AB1, HSP90B1, HSPA8, MYH10, MYL6, RPS3, VCP
